Gene lists read by software from the paper's tables and supplementary files (Rummagene). Names were converted to human gene symbols, whatever the organism studied; row order is not kept.

Genes (9): ACVR1C, AGRP, BDNF, CRCT1, FFAR2, HNRNPA0, HOXB2, OLR1, SMPD2
Column: tp2014111a.nxml--Gene
Caption: Tables 3 and **4**  Top associated genes with heterogenous variation across multiple individualsGeneTLR3ALAS2FAM184BNCAM2SLC22A11KRTAP27-1PCDHGB5CDK6VTNDAB2IPR3HDM1PLEKHG3

Genes (12): ALAS2, CDK6, DAB2IP, FAM184B, KRTAP27-1, NCAM2, PCDHGB5, PLEKHG3, R3HDM1, SLC22A11, TLR3, VTN
Column: tp2014111a.nxml--Unnamed_0
Caption: Tables 3 and **4**  Top associated genes with heterogenous variation across multiple individualsGeneTLR3ALAS2FAM184BNCAM2SLC22A11KRTAP27-1PCDHGB5CDK6VTNDAB2IPR3HDM1PLEKHG3

Paper: PMC4350517
